Paper: PMC9187685
Gene lists read by software from the paper's tables and supplementary files (Rummagene). Names were converted to human gene symbols, whatever the organism studied; row order is not kept.

Column: 41398_2022_Article_2014.nxml--Abbreviation
Caption: database predicted possible binding of transcription factors to each of those CpG sites (Table **3**)  Selection of transcription factors that could possibly bind to CpG sites where methylation differed significantly between the PWS group and the neurotypical controls (intron 1) or between PWS males with a history of psychosis and without history of psychosis (exon 1)CTCFZFP37GABPAEGR1CBX5ZNF704ZNF436ZBTB40ZBTB11E2F1NRF-1
Genes (11): CBX5 CTCF E2F1 EGR1 GABPA NFE2L1 ZBTB11 ZBTB40 ZFP37 ZNF436 ZNF704
